Paper: PMC11334400
Gene lists read by software from the paper's tables and supplementary files (Rummagene). Names were converted to human gene symbols, whatever the organism studied; row order is not kept.

Column: 12943_2024_2086_MOESM4_ESM.pdf-15-Proteins
Genes (6): ILF3, RBM3, RBM20, QKI, DHX9, ADAR

Column: 12943_2024_2086_MOESM4_ESM.pdf-15-Proteins_1
Genes (5): MBNL1, ESRP1, FUS, MBL2, HNRNPL
